Paper: PMC12062407
Gene lists read by software from the paper's tables and supplementary files (Rummagene). Names were converted to human gene symbols, whatever the organism studied; row order is not kept.

Column: 41598_2025_97887_MOESM1_ESM.pdf-0-Unnamed_0
Genes (5): FTH1 GPX4 NCOA4 SLC7A11 TFRC
